Paper: PMC7305753
Gene lists read by software from the paper's tables and supplementary files (Rummagene). Names were converted to human gene symbols, whatever the organism studied; row order is not kept.

Column: main.nxml--Genes
Caption: expression of inflammatory biomarkers at both the gene and protein levels in different cells (**Table 2**)  Genetic alterations are directly targeted by ruxolitinib in COVID-19CBLCXCL10IL10IL18IL2IL2RBMCL1PDCD1CCL2CRPIL1BIL4IL6TNF
Genes (14): IL2 CXCL10 PDCD1 IL6 TNF IL1B IL18 IL4 IL10 MCL1 CRP CBL IL2RB CCL2
